Paper: PMC7034172
Gene lists read by software from the paper's tables and supplementary files (Rummagene). Names were converted to human gene symbols, whatever the organism studied; row order is not kept.

Column: Table_2.docx-0-Unnamed_0; Table_3.docx-0-Cytokine
Caption: < 0.05, ## < 0.01, ### < 0.001, #### < 0.0001. Lines indicate medians. **Table e-2**  Click here for additional data file
Genes (12): CSF3 IL21 IL13 CXCL8 IL5 IL7 IL4 CXCL9 IL10 CSF2 IL2 IL6
